Gene lists read by software from the paper's tables and supplementary files (Rummagene). Names were converted to human gene symbols, whatever the organism studied; row order is not kept.

Genes (27): ADCY5, ADORA2A, APP, ATXN7, BHLHE41, CALB1, CLDN9, CLSTN2, COL17A1, COMT, CTNNA2, DLG2, FGD4, HSF4, HTR2A, IL10, NEO1, PDE6B, PDE6D, PEBP1, SAG, TAS2R42, TPH1, ULK1, USH2A, YBX3, YWHAH
Column: ECE3-5-4410-s001.docx-2-Gene_s
Caption: Table S1. Correlation between environmental variables (detailed in Table 1). Table S2. Complete identification for single nucleotide polymorphism (SNP) loci on the Illumina CanineHD BeadChip (170K SNPs) with information from the MAP‐file in PLINK. Table S3. Summary of major functional genes near single nucleotide polymorphism (SNP) loci identified as outlier loci and/or associated with environmental variables based on a study of 59 wolves in four European population clusters. Table S4. Functional genes where genotype frequencies show spatial patterns between population clusters (e.g., Northcentral against the other three, or Northcentral and Ukrainian Steppe against others). Table S5. Functional genes without obvious spatial patterns. Table S6. SNP loci identified as outliers by BayeScan but not associated with environmental variables included in this study. Table S7. Pairwise F ST‐values with 95% confidence intervals for n = 59 wolves in four population cluster, across n = 353 SNP loci reported as outliers (BayeScan) or associated with environmental variables (GWAS in PLINK), calculated in HierFstat with bootstrap resampling (n = 1000)  Click here for additional data file

Genes (12): ATXN7, BHLHE41, CLSTN2, COL17A1, CTNNA2, DARS1, HPS5, NEO1, PDE6D, SCD5, SGIP1, TPH1
Column: ECE3-5-4410-s001.docx-4-Gene

Genes (28): ADAMTS1, ADORA2A, AGTR1, ANO3, ATP2B1, BMP7, COL9A3, CP, CPT1A, CRAT, DARS1, DNM1, FGF4, FNIP2, HPS3, HPS5, KIT, LEPR, NAV2, PPFIBP2, RPTOR, RSPO2, SCD5, SGIP1, SLC5A1, TK2, TRPM8, ZFR
Column: ECE3-5-4410.nxml--Gene_s
Caption: functional genes (or groups of genes) near SNP loci identified as outliers (n = **2**)  Functional genes near single nucleotide polymorphisms (SNP) identified as outlier loci and/or associated with environmental variables based on a study of 59 wolves in four European population clusters. Environmental variables are given in Table 1. Full locus identification from the Illumina CanineHD BeadChip is provided in Table S2. Function summary is based on references from the NCBI database (http://www.ncbi.nlm.nih.gov/gene)RPTORTRPV1/TRPV3TRPM8SGIP1LEPRTK2CRATDNM1NPYR1CPT1ASLC5A1SCD5IGFI1RZFRRSPO2KITATP2B1FNIP2FGF4DARSPPFIBP2HPS5NAV2ANO3AGTR1HPS3CPBMP7COL9A3ADORA2ASPRCS3ADAMTS1

Paper: PMC4667828
